Paper: PMC5622077
Gene lists read by software from the paper's tables and supplementary files (Rummagene). Names were converted to human gene symbols, whatever the organism studied; row order is not kept.

Column: 41598_2017_12325_MOESM2_ESM.xlsx-ST11-Unnamed_1
Caption: An analysis of druggable genes was conducted using SCZ-PGC**2**  Supplement 2
Genes (122): ABCB1, ADAMTS2, ADAMTSL3, ADAMTSL4, AKT3, ALDOA, APH1A, ATP2A2, CA14, CACNA1C, CACNA1I, CACNB2, CD46, CDC25C, CHADL, CHRM4, CHRNA3, CHRNA5, CHRNB4, CILP2, CLCN3, CLU, CNTN2, CNTN4, COL8A2, CRELD2, CTRL, CYP17A1, CYP26B1, CYP2D6, DNMT3A, DPEP1, DPEP2, DPEP3, DPP4, DPYD, DRD2, DST, DSTYK, ECM1, EP300, ESAM, F2, FES, FGFR1, FLNA, FURIN, GABBR2, GPHA2, GPM6A, GRIN2A, GRM3, HAPLN4, HCN1, HSPD1, IL1RAPL1, IL20RB, ITIH1, ITIH3, ITIH4, JAM3, KALRN, KCNB1, KCNG2, KCNJ13, KCNN3, KDM4A, KDM4C, KLHL15, LCAT, LIPC, LPAR2, LRP1, MAP3K11, MAPK3, MAPK7, MARK2, MARK3, MCHR1, MDK, MFAP4, MMP16, NAGA, NEK1, NEK4, NLGN4X, NMB, NOS1, NPC1L1, NTRK3, OPRD1, PCDHA2, PDE4B, PIM3, PLA2G15, POMC, PRKD1, PSCA, PSMA4, PSMB10, PTK6, PTN, PTPRF, QPCT, SEZ6L2, SLC12A4, SLC22A7, SLCO6A1, SREBF2, SRPK2, ST3GAL3, STAT6, STK4, TAB1, TAOK2, THRB, TLR9, TNFRSF13C, TNKS, TSSK6, VRK2, VSIG2

Column: 41598_2017_12325_MOESM2_ESM.xlsx-ST11-Unnamed_3
Caption: An analysis of druggable genes was conducted using SCZ-PGC**2**  Supplement 2
Genes (123): ABCB1, ADAMTS2, ADAMTSL3, ADAMTSL4, AKT3, ALDOA, APH1A, ATP2A2, CA14, CACNA1C, CACNA1I, CACNB2, CD46, CDC25C, CHADL, CHRM4, CHRNA3, CHRNA5, CHRNB4, CILP2, CLCN3, CLU, CNTN2, CNTN4, COL8A2, CRELD2, CTRL, CYP17A1, CYP26B1, CYP2D6, DNMT3A, DPEP1, DPEP2, DPEP3, DPP4, DPYD, DRD2, DST, DSTYK, ECM1, EP300, ESAM, F2, FES, FGFR1, FLNA, FURIN, GABBR2, GPHA2, GPM6A, GRIN2A, GRM3, HAPLN4, HCN1, HSPD1, IL1RAPL1, IL20RB, ITIH1, ITIH3, ITIH4, JAM3, KALRN, KCNB1, KCNG2, KCNJ13, KCNN3, KDM4A, KDM4C, KLHL15, LCAT, LIPC, LPAR2, LRP1, MAP3K11, MAPK3, MAPK7, MARK2, MARK3, MCHR1, MDK, MFAP4, MMP16, NAGA, NEK1, NEK4, NLGN4X, NMB, NOS1, NPC1L1, NTRK3, OPRD1, PAK6, PCDHA2, PDE4B, PIM3, PLA2G15, POMC, PRKD1, PSCA, PSMA4, PSMB10, PTK6, PTN, PTPRF, QPCT, SEZ6L2, SLC12A4, SLC22A7, SLCO6A1, SREBF2, SRPK2, ST3GAL3, STAT6, STK4, TAB1, TAOK2, THRB, TLR9, TNFRSF13C, TNKS, TSSK6, VRK2, VSIG2

Column: 41598_2017_12325_MOESM2_ESM.xlsx-ST12-Supplementary_Table_12_Mouse_models_for_top_hub_genes_with_behavioral_or_nervous_system_phenotypes
Caption: An analysis of druggable genes was conducted using SCZ-PGC**2**  Supplement 2
Genes (20): ATP2A2, CACNA1I, CHRM4, CHRNA3, CHRNB4, CLCN3, CLU, CNTN4, EP300, F2, FGFR1, FURIN, HCN1, MAPK3, MARK2, MMP16, NEK1, NOS1, OPRD1, POMC
